Source: Rummagene, which extracts columns of genes from supplementary tables. Genes are given as human symbols even where the study used another organism, and not in the table's order.

Genes (95): ACSS3 ADGRL2 ADGRL4 ARAP2 ARHGAP15 BARHL2 BBX BCL11A BHLHE22 BPTF BRD1 CATSPER1 CDH11 CDH8 CELF4 CIMIP7 CIT CNOT4 CNTLN CNTN5 CSTF3 DCC DIAPH3 DNAH7 DOC2A DPYSL5 DRD2 EGFLAM ELAVL2 FAM120A FAM171A2 FAM204A FURIN GBE1 GRM5 HIBADH HP HS6ST3 ID4 IFT172 ILF3 INPP4B ITPR2 KIF4B LRBA LRRIQ3 LSAMP MCHR2 MLF1 MSRA NDST3 NRG3 NRN1 NUCB2 NUDT12 NUP160 OTOL1 PDE4B PIK3C3 PKN2 PLCL2 PPP1R13B PRKD1 PRKN PRR16 PRR20C PRR20E PTPRD RAB27B SATB1 SBNO1 SCAND3 SEMA6D SHISA9 SLC39A10 SLITRK1 SMYD2 SOX5 SPATS2L SPPL3 SRRM3 SUCLG1 TAC1 TBC1D2 TCF4 TDRD15 TMEM161B TRIB2 TSNARE1 TYR WHRN ZBTB16 ZDHHC5 ZFHX3 ZIC1
Column: 41386_2026_2494_MOESM2_ESM.xlsx-Table_S5-Unnamed_11

Genes (90): ACO1 ACSS3 ADGRL2 ADGRL4 ARAP2 ARHGAP15 ATP2A2 BARHL2 BBX BCL11A BRD1 C17orf58 C4orf54 CDH11 CDH6 CDH8 CELF4 CNOT4 CNTN5 CPEB2 CTNND1 CYP7B1 DCC DIAPH3 DNAH7 DOC2A DPYSL5 DRD2 ELAVL2 FAM120A FAM204A GAL3ST3 GALNT10 GDNF GRM5 HIBADH HP HS6ST3 ID4 IFT172 IHO1 INPP4B INSYN1 ITGA1 KCNA4 KIF4B LRBA LRRIQ3 LSAMP MCHR2 MOGAT2 MSRA NOCT NUCB2 NUP160 PDE4B PIK3C3 PLCL2 PPP1R13B PRKD1 PRKN PRR16 PRR20A PRR20E PTPRD RAB27B RGS17 RSRC1 SATB1 SCAND3 SEMA6D SHISA9 SLC25A39 SLC39A10 SOX5 SPATS2L SPPL3 SRRM3 SUCLG1 TAC1 TBC1D2 TCF20 TCF4 TDRD15 TMEM161B TSNARE1 TYR WHRN ZFHX3 ZIC4
Column: 41386_2026_2494_MOESM2_ESM.xlsx-Table_S6-Unnamed_11

Genes (94): ADGRL2 ADGRL4 ARAP2 ARHGAP15 BARHL2 BCL11A BHLHE22 BPTF BRD1 CATSPER1 CD47 CDH11 CDH8 CELF4 CIMIP7 CIT CNOT4 CNTLN CNTN5 CSTF3 DCC DNAH7 DRD2 EGFLAM ELAVL2 ERCC4 FAM171A2 FAM204A FES FIMP1 FOXG1 GBE1 HIBADH HP HS6ST3 ID4 IFT172 ILF3 INPP4B ITPR2 KIF4B LIN7A LRBA LRRIQ3 LSAMP MAPRE3 MCHR2 MLF1 MSRA NDST3 NRG3 NRN1 NUCB2 NUDT12 NUP160 OTOL1 PCDH17 PDE4B PHF2 PIK3C3 PKN2 PLCL2 PPP1R13B PRKN PRR16 PRR20C PRR20E PTPRD RAB27B SATB1 SBNO1 SEMA6D SLC39A10 SLITRK1 SMYD2 SOX5 SPATS2L SPPL3 SRRM3 SUCLG1 TAC1 TBC1D2 TCF4 TDRD15 TMEM161B TRIB2 TSNARE1 TYR WHRN ZBTB16 ZDHHC5 ZFHX3 ZIC1 ZNF648
Column: 41386_2026_2494_MOESM2_ESM.xlsx-Table_S9-Unnamed_1

Genes (83): ADGRL2 ADGRL4 ARAP2 ARHGAP15 ATP2A2 BARHL2 BCL11A BRD1 C17orf58 C4orf54 CD47 CDH11 CDH6 CDH8 CELF4 CNOT4 CNTN5 CPEB2 CTNND1 CYP7B1 DCC DNAH7 DRD2 ELAVL2 ERCC4 FIMP1 FOXG1 GAL3ST3 GALNT10 GDNF HIBADH HP HS6ST3 ID4 IFT172 IHO1 INPP4B INSYN1 ITGA1 KCNA4 KIF4B LIN7A LINGO2 LRBA LRRIQ3 LSAMP MAPRE3 MCHR2 MLF1 MOGAT2 MSRA NOCT NUCB2 NUP160 PCDH17 PDE4B PHF2 PIK3C3 PLCL2 PRKN PRR16 PRR20E PTPRD RAB27B RGS17 SEMA6D SLC25A39 SLC39A10 SOX5 SPATS2L SPPL3 SRRM3 SUCLG1 TAC1 TBC1D2 TCF20 TCF4 TMEM161B TSNARE1 TYR WHRN ZFHX3 ZIC4
Column: 41386_2026_2494_MOESM2_ESM.xlsx-Table_S10-Unnamed_1

Paper: PMC13809618
